Source: Rummagene, which extracts columns of genes from supplementary tables. Genes are given as human symbols even where the study used another organism, and not in the table's order.

Genes (9): CCL2 CCN2 EDN1 GAPDH ICAM1 IL1B IL6 MMP2 TGFBI
Column: 41598_2023_46820_MOESM1_ESM.docx-0-Gene
Caption: Supplementary Information 1

Paper: PMC10661905
